Paper: PMC11491367
Source: Rummagene, which extracts columns of genes from supplementary tables. Genes are given as human symbols even where the study used another organism, and not in the table's order.

Column: Table1.xlsx-S5-Unnamed_1
Genes (258): ABCF1, ABHD16A, ABT1, ACAD10, AGER, AGPAT1, AIF1, ALDH2, ANAPC7, APOM, ATAT1, ATF6B, ATP6V1G2, ATXN2, B3GALT4, BAG6, BAK1, BRAP, BRD2, BTN1A1, BTN2A1, BTN2A2, BTN3A1, BTN3A2, BTN3A3, BTNL2, C2, C4A, C4B, C6orf136, C6orf15, C6orf47, C6orf62, CARMIL1, CCHCR1, CDSN, CFB, CLIC1, COL11A2, CSNK2B, CUX2, CYP21A2, DAXX, DDAH2, DDR1, DDX39B, DHX16, DXO, EGFL8, EHMT2, ERP29, FKBPL, FLOT1, GABBR1, GNL1, GPANK1, GPN3, GPSM3, GPX6, GTF2H4, H1-2, H1-5, H2AC11, H2AC12, H2AC13, H2AC14, H2AC16, H2AC17, H2AC6, H2AC7, H2AC8, H2BC1, H2BC11, H2BC12, H2BC13, H2BC14, H2BC15, H2BC17, H2BC3, H2BC5, H3C10, H3C11, H3C12, H3C3, H3C4, H3C6, H3C8, H4C11, H4C13, H4C4, H4C5, H4C8, H4C9, HECTD4, HFE, HLA-A, HLA-B, HLA-C, HLA-DMA, HLA-DMB, HLA-DOA, HLA-DOB, HLA-DPA1, HLA-DPB1, HLA-DQA1, HLA-DQA2, HLA-DQB1, HLA-DQB2, HLA-DQB3, HLA-DRA, HLA-DRB1, HLA-DRB5, HLA-E, HLA-F, HLA-G, HMGN4, HSD17B8, HSPA1A, HSPA1B, HSPA1L, IER3, IP6K3, ITPR3, KIFC1, LEMD2, LSM2, LST1, LTA, LTB, LY6G5B, LY6G5C, LY6G6C, LY6G6D, LY6G6F, MAPKAPK5, MCCD1, MDC1, MICA, MICB, MLN, MOG, MPIG6B, MRPS18B, MSH5, MUC21, MUC22, MUCL3, MYL2, NAA25, NCR3, NELFE, NEU1, NFKBIL1, NKAPL, NOTCH4, NRM, OR10C1, OR11A1, OR12D2, OR12D3, OR14J1, OR2B2, OR2B3, OR2B8, OR2H2, OR2I1, OR2J1, OR2J2, OR2J3, OR2W1, OR5V1, PBX2, PDILT, PGBD1, PHETA1, PLBD2, POLR1H, POM121L2, POU5F1, PPP1R10, PPP1R11, PPP1R18, PPT2, PRR3, PRRC2A, PRRT1, PRSS16, PSG1, PSMB8, PSMB9, PSORS1C1, PSORS1C2, PTPN11, RING1, RNF39, RNF5, RPH3A, RPL6, RPP21, RPS18, RXRB, SAPCD1, SCAND3, SCGN, SFTA2, SH2B3, SKIC2, SLC17A1, SLC17A2, SLC17A3, SLC17A4, SLC39A7, SLC44A4, SYNGAP1, TAP1, TAP2, TAPBP, TCF19, TMEM116, TNF, TNXB, TRAFD1, TRIM10, TRIM15, TRIM26, TRIM27, TRIM31, TRIM38, TRIM39, TRIM39-RPP21, TRIM40, TSBP1, TUBB, UBD, UMOD, UQCC2, VARS1, VARS2, VPS52, VWA7, WDR46, WDR72, WHR1, ZBTB12, ZFP57, ZKSCAN3, ZKSCAN4, ZKSCAN8, ZNF165, ZNF184, ZNF311, ZNF322, ZNF391, ZSCAN12, ZSCAN16, ZSCAN23, ZSCAN31, ZSCAN9

Column: Table1.xlsx-S12-Unnamed_1
Genes (176): ABCF1, ABHD16A, ACTR1B, AGER, AGPAT1, AIF1, ALG10B, ANKRD23, ANKRD36, ANKRD36B, APOM, ATF6B, ATP6V1G2, B3GAT3, BAG6, BRD2, BSCL2, BTNL2, BYSL, C2, C2orf92, C4A, C4B, C6orf15, C6orf47, CCHCR1, CCM2, CD40, CDSN, CFB, CIAO1, CLIC1, CNNM3, COL11A2, COX5B, CPNE8, CREB5, CSNK2B, CYP21A2, DDAH2, DDR1, DDX39B, DDX56, DHX16, DXO, EEF1G, EGFL8, EHMT2, EML3, FAHD2B, FAM178B, FASTKD4, FKBPL, FLOT1, GANAB, GNL1, GPANK1, GPAT2, GPSM3, GTF2H4, HLA-A, HLA-B, HLA-C, HLA-DMA, HLA-DMB, HLA-DOB, HLA-DPA1, HLA-DPB1, HLA-DQA1, HLA-DQA2, HLA-DQB1, HLA-DQB2, HLA-DRA, HLA-DRB1, HLA-DRB5, HLA-E, HLA-F, HLA-G, HSPA1A, HSPA1B, HSPA1L, IER3, INTS5, LBHD1, LMAN2L, LSM2, LST1, LTA, LY6G5B, LY6G5C, LY6G6C, LY6G6D, LY6G6F, LY6G6F-LY6G6D, MCCD1, MDC1, MICA, MICB, MPIG6B, MSH5, MSRB3, MTA2, MUC22, MUCL3, MYO1G, NACAD, NELFE, NEU1, NFKBIL1, NOTCH4, NRM, OR2H2, PAPSS1, PBX2, PLTP, POLR1H, POU5F1, PPP1R18, PPT2, PRKD1, PRR3, PRRC2A, PRRT1, PSMB8, PSMB9, PSORS1C1, PSORS1C2, RGL2, RNF39, RNF5, ROM1, RPP21, RPS18, RUNX2, RXRB, SAPCD1, SEMA4C, SFTA2, SKIC2, SLC22A6, SLC22A8, SLC35B2, SLC39A7, SLC44A4, STARD7, SUPT3H, TAP1, TAP2, TBC1D30, TCF19, TMEM131, TNXB, TREM1, TREML4, TRIM10, TRIM26, TRIM31, TRIM39, TSBP1, TTC9C, TUBB, TUT1, UBE2E1, UBXN1, UQCC3, VARS1, VARS2, VPS52, VWA3B, VWA7, WHR1, WIF1, ZAP70, ZBTB12, ZFP57, ZMIZ2

Column: Table1.xlsx-S12-Unnamed_2
Genes (135): AAR2, ABHD16A, ABHD2, ABLIM3, ADRM1, AFAP1L1, AGER, AGPAT1, AIF1, APOM, ATF6B, ATP6V1G2, BAG6, BIRC7, BRD2, BTNL2, C2, C4A, C4B, C6orf47, CCDC167, CCHCR1, CEP250, CFB, CLIC1, CMTR1, CNBD2, CPNE1, CSNK1A1, CSNK2B, CYP21A2, DDAH2, DNAJC5, DXO, EGFL8, EHMT2, EIF6, ELN, EPB41L1, ERGIC3, FAM110B, FKBPL, FN3K, FN3KRP, FOXP2, G6PC2, GPANK1, GPSM3, GTF2H4, HIPK4, HLA-B, HLA-C, HLA-DMA, HLA-DMB, HLA-DOB, HLA-DPB1, HLA-DQA1, HLA-DQA2, HLA-DQB1, HLA-DQB2, HLA-DRA, HLA-DRB1, HLA-DRB5, HSPA1B, HSPA1L, LST1, LY6G5B, LY6G5C, LY6G6C, LY6G6D, LY6G6F, LY6G6F-LY6G6D, MDGA1, MICA, MICB, MMP24OS, MPIG6B, MSH5, MTCL2, NCR3, NEU1, NKAIN4, NOSTRIN, NOTCH4, NT5E, PBX2, PEG10, PHF20, POU5F1, PPP1R3A, PPT2, PROCR, PRRC2A, PRRT1, PRX, PSMB8, PSMB9, PSORS1C1, PSORS1C2, QTGAL, RAB40B, RBM39, RFC5, RGL2, RLBP1, RNF5, RNF8, RPS18, RXRB, SCAND1, SERTAD1, SERTAD3, SGCE, SKIC2, SLC44A4, SNX14, SPAG4, SPC25, TAP1, TAP2, TAPBP, TBCD, TBX18, TLDC2, TMEM91, TNXB, TSBP1, UQCC1, VARS1, VARS2, VPS52, VWA7, WHR1, WSB2, ZBTB12

Column: Table1.xlsx-S12-Unnamed_4
Genes (184): ABHD16A, ACOXL, AFF3, AGER, AGO4, AGPAT1, AIF1, ANKRD63, APOM, ARHGEF25, ATF6B, ATP23, ATP6V1G2, B4GALNT1, BAG6, BCL2L11, BMF, BRD2, BTNL2, BUB1, BUB1B, C17orf107, C17orf114, C2, C4A, C4B, C4orf33, C6orf15, CAMTA2, CCHCR1, CCNH, CDKAL1, CFB, CHODL, CHRNE, CHST10, CLIC1, CLSPN, COL11A2, CPA4, CSMD1, CSMD2, CSNK2B, CXCL16, CYP21A2, CYP27B1, DDAH2, DERL2, DHX33, DLEU7, DXO, EAF2, EEF1AKMT3, EGFL8, EHMT2, ENO3, EOMES, EPB41L4A, FKBPL, GAB4, GK5, GOLGB1, GP1BA, GPANK1, GPCPD1, GPSM3, GRAMD1B, HCLS1, HLA-B, HLA-C, HLA-DMA, HLA-DMB, HLA-DOA, HLA-DOB, HLA-DPA1, HLA-DPB1, HLA-DQA1, HLA-DQA2, HLA-DQB1, HLA-DQB2, HLA-DRA, HLA-DRB1, HLA-DRB5, HSPBAP1, IL7, ILDR1, INCA1, IPCEF1, IQCB1, IRF4, KCND2, KIAA0319L, KIF1C, KIFC1, KNSTRN, KPNA1, KREMEN1, LONRF2, LST1, LY6G5B, LY6G5C, LY6G6C, LY6G6F, LY6G6F-LY6G6D, LYG1, MICA, MICB, MINK1, MIS12, MITD1, MPIG6B, MSH5, MUC22, NCDN, NEK10, NELFE, NEU1, NFKBIL1, NOTCH4, NPHP1, NREP, NUP88, OPRM1, OS9, PARP14, PBX2, PCDH15, PCOLCE2, PIP4K2C, PLD2, PLS1, POU5F1, PPT2, PRRC2A, PRRT1, PSMB8, PSMB9, PSORS1C1, PSORS1C2, RABEP1, RASA1, RESF1, RGL2, RNASEH2B, RNF167, RNF5, RPS18, RXRB, SAPCD1, SCIMP, SCLT1, SEMA5B, SFTA2, SKIC2, SLC15A2, SLC25A11, SLC39A7, SLC44A4, SLC49A4, SLC4A7, SLC52A1, SPAG7, TAP1, TAP2, TAPBP, TCF19, TMEM161B, TMPRSS15, TNXB, TPK1, TRPC1, TSBP1, USP6, VARS1, VARS2, VPS52, VWA7, WDR5B, WHR1, XRN1, ZBTB12, ZC3HC1, ZFP3, ZNF232

Column: Table1.xlsx-S12-Unnamed_5
Genes (96): AGL, ARHGEF11, B3GALT4, BAK1, BRD2, BRPF3, C22orf31, CCDC117, CDCA7L, CDH13, CHEK2, CHRAC1, COL11A2, COL5A2, CUTA, DAXX, DBT, DEF6, DLK2, DMXL2, DNAH11, DNMT3A, DTNB, ELL2, FAM171A1, FBXO36, GNB5, HLA-DMA, HLA-DOB, HLA-DPA1, HLA-DPB1, HLA-DRB1, HMCN2, HSCB, HSD17B8, IFIT5, IP6K3, ITPR3, KIF20B, KIF3C, KREMEN1, LAMA2, LEMD2, LEO1, LIPA, LRRC39, LRRC71, LSAMP, LYSMD2, MAPK13, MAPK14, MAPK6, MLN, MYO5A, MYO5C, PALMD, PANK1, PCSK1, PEAR1, PITPNB, PNPLA1, PSMB9, PTPRG, RING1, RPS18, RTCA, RXRB, SASS6, SCG3, SLC16A14, SLC26A8, SLC35A3, SLC39A7, SLC40A1, SLC45A4, SLC71A1, SMARCA2, SP110, SRPK1, SYNGAP1, TAP1, TAP2, TAPBP, TMOD2, TMOD3, TNFRSF13B, TRIP12, TRMT13, TTC28, TULP1, UQCC2, VEGFA, VPS52, WDR46, XBP1, ZNRF3
